Paper: PMC9534481
Source: Rummagene, which extracts columns of genes from supplementary tables. Genes are given as human symbols even where the study used another organism, and not in the table's order.

Column: mmc6.xlsx-FigR_Stim-FigR_GRN_testing_for_PBMC_resting_and_stimulation_data_related_to_Figure_5_and_Figures_S6; mmc3.xlsx-DORC_GWAS-Categorization_of_DORC_genes_based_on_GWAS_SNP-chromatin_accessibility_peak-overlap_related_to_Figure_5
Caption: testing all stimulus-responsive DORC genes (n = 1,128) and reference TF motifs (Figure 5B; **Data S4**)  Data S4. TF-DORC enrichment associations using FigR for paired stimulation data and SHARE-seq skin data, related to Figures 5 and S7)
Genes (1071): NMUR1, CORO1C, CD300LB, ADA, SUSD3, C9orf50, BLNK, LRRC25, SPRY1, HERC6, SERPINE1, KIAA1671, PFDN2, HMOX2, FOXN3, SAMSN1, DUSP10, FYN, CCL5, TRIB1, MARCO, NPC1, SOCS3, CSF1, FCGR2A, OGDH, DCSTAMP, BTG2, SAMD9L, CD86, IER5, RARG, RORC, TRAF1, SYNJ2, OCSTAMP, CSF2RA, MCL1, BTLA, FAM53B, LAIR2, APOL3, LIMD1, HIPK1, HAPLN3, RARA, PGD, TBC1D2B, BCL7A, KLF3, IL6, HVCN1, SOCS1, CD8B, RAB8B, SRC, PIK3IP1, MALT1, GPR137B, SLC31A2, ICOSLG, UPP1, SYK, MS4A7, PMEPA1, PLEKHG3, GIMAP6, SLC6A6, PID1, EZR, FUCA1, N4BP1, PXN, PPM1F, SLAMF7, ADAP2, RRAS2, CYP1B1, ENO1, SERINC5, CSF1R, GRINA, ACSL1, PITPNM2, SKI, HSP90AA1, PSTPIP1, MACROH2A1, PPP1R16B, EEPD1, UBE2E2, ZNF365, PDCD1, LRRN3, NOLC1, THAP4, LRRC8C, MYC, EGR2, HSP90AB1, MS4A1, BATF, GLS, SATB1, SLC7A1, TNIP1, CLCN7, DUSP2, CD40, CD244, BLK, AKT1, AMPD3, CHSY1, TLR2, CD28, MREG, RASSF2, ZNF804A, TNFSF14, PTGS2, LAT2, DMXL2, YPEL2, TCIRG1, PLCG2, ZC3H12C, NAP1L4, TARP, GIMAP1, RIPOR2, AMN1, P4HB, MAL, PRMT2IP, TAGLN3, TIGIT, PLA2G7, MYO1E, PDLIM7, SLCO4A1, ZFYVE28, GSDME, STAT4, PSAP, OSBPL10, GALM, SOD2, VEGFA, BASP1, CAMKK2, HSH2D, IQSEC1, P2RX4, SKIL, SH3BP2, CD96, GTF2IRD1, PARP14, KIF3B, RALGDS, DNASE1L3, PKIA, ICOS, MAN1C1, MCTP2, PLK3, CD58, FASLG, ZBTB16, IFI16, LMTK1, TTC39C, SLC2A3, PDE4A, IL4R, RALB, FAM117A, C12orf75, SAMD3, GBP5, SH3TC1, ADGRE5, PIM3, SULF2, TVP23A, HLA-DQA1, SBNO2, MAPK7, WDR18, FPR3, FOSL2, PPP1R15A, IL2RA, YY1, HERPUD1, FOSB, DUSP1, OAS3, XRCC3, RBM38, CDC42EP4, ZBTB10, SLAMF1, IL27RA, CNR1, CRIP2, RAMP1, HNRNPLL, METRNL, ZFAND2A, VAV2, NUB1, SASH3, PDIA6, NFKB2, MACC1, NBEAL2, ALOX5, EIF2AK3, MPO, OSBPL3, CDCP1, TMEM123, CSF2RB, ITPRIP, OTUD1, TBC1D9, CYTH4, LPCAT1, PRKCD, GPR55, ADAP1, GBP1, GIPR, CHRAC1, OLIG1, EGR3, THEMIS2, AP1S3, SLC35E1, CLEC10A, CST7, CYP27A1, THEMIS, HK3, PDE9A, RNF145, LRIG1, DNAJA1, RHBDF2, EOMES, LRP8, MAP7D1, PTPRJ, NELL2, IFIT3, SLC2A5, JUND, JAKMIP1, PIK3R5, TXN, LAP3, ENG, CDK14, DDX21, BCL11B, COBLL1, BHLHE41, ZC3HAV1, NOS3, PLCL1, ZHX2, SNN, TAGLN2, IL7R, RCAN3, C5AR1, ACP5, GPR68, CD14, CPNE5, CSNK1G2, AFAP1L2, IL10RA, NUAK2, MGAT3, ATP2A3, CMPK2, GPER1, TTC38, VCAN, HPSE, SLC8A1, TIFAB, RELT, MYO1F, KMO, ANXA1, TM4SF19, CCL8, CPD, IFFO2, TAGAP, GRAMD4, RABAC1, TIMP2, SLC8B1, SMAD3, CCND1, USP2, CCL4, SPAG9, ACVRL1, TMEM120A, KLF4, CMKLR1, MRTFA, OSGIN1, NHERF1, ISG15, RORA, BCL2A1, CD109, ARID3A, CBFA2T3, UPB1, LYZ, PML, SFXN1, GSE1, BRSK1, ITGA6, RNF144B, DPP4, PFKFB3, CSTB, OAS1, TNS1, HERC5, PLAGL2, KLF7, CXCL8, DHRS3, SIRPA, MAD1L1, NFAT5, RAC1, VASH1, PLSCR1, YPEL1, LITAF, RXRA, TENT5C, CST3, SNX8, FLT1, PRKCE, NCK2, NT5E, NR4A3, CYTH1, ADRB1, KLRD1, LY6E, NOSIP, EBF1, KLF13, GGA2, CD274, ZNF683, SLC43A3, HSPH1, CCR4, RETN, G0S2, KCNN4, SP110, PIK3AP1, NDRG1, MTHFD1L, SLA2, GEM, CD300A, NAMPT, KDM6B, ATP1B3, EGR1, GATAD2A, IL3RA, CXCR5, ZAP70, EIF2AK2, TGFBR3, B3GNT5, DTX1, RGCC, IFI30, KLRC3, HPCAL4, CD44, COXFA4L3, IDO1, RIN2, TLE1, INPP5F, SGPP2, ZBP1, GFOD1, NLRC3, SMCO4, SLX9, RIGI, NLRP12, MYADM, AZIN2, MGLL, DUSP5, USP12, CD247, TET3, CXCL11, ZBED2, ACTN1, RNF19A, BBC3, FCER2, NLRP3, RMI2, GZMB, TAF4B, CRB2, LEFTY1, FGR, CRTAM, TGM2, LYPD3, FAM117B, ARAP1, SPOCK2, XCL2, FCAR, SNX9, BAG3, CXCL3, BMF, D2HGDH, DHDH, AGO2, LRRK1, CAMK4, GNAZ, SLC7A7, YPEL5, ELL, SH2D2A, TMCC3, VOPP1, SLC25A19, CD80, WNT16, FCRL1, C1orf21, GABARAPL1, MX2, MET, TNFRSF25, EREG, GZMK, GPR183, PHLDB2, FTH1, LPAR3, TGFBI, IL6ST, CDKN1A, SLC11A1, TCL1A, YWHAQ, RSAD2, CLMB, PHLDA1, WDFY4, ZFPM1, GASK1B, GADD45A, CSGALNACT2, ISG20, ABLIM1, BRD1, HMGA1, DOT1L, SLC37A2, GRAMD1A, SMAD7, AHRR, ASB1, NFKBIA, CD300C, FAM107B, SLC25A13, TRIM22, CD8A, GAS7, NIBAN1, RHOB, APBA2, RNF157, OSBPL5, NFKB1, ABCC3, NINJ1, BCL11A, SORL1, KLHL21, SEMA7A, LDLRAP1, ST14, CCR1, LILRB2, CTSL, FCN1, PRDX1, CCR7, TNFAIP6, MKLN1, SEMA6B, NEDD9, KBTBD8, PAQR8, DENND3, HRK, KCNMB1, FAM222A, AFAP1, ZNF516, DNAJB1, IFIT1, PLEKHA2, SLC1A5, LDHAL6B, MTSS1, ARID5A, ORAI2, STING1, SWAP70, NSG1, BCAT1, TNFSF10, ARHGAP26, LCN10, ZNF697, ASPH, DUSP4, C10orf71, SESN2, ETS2, PLEKHO2, ATG9B, CD22, AGK, LIMK2, CEMIP2, INHBA, VPS37B, EDEM1, LY9, SLC22A1, CLEC16A, FGFBP2, ADCY7, TC2N, TNNT3, TMBIM6, CHST15, NOTCH1, NOD2, F5, RNASE1, ICAM1, P2RY6, CDC42EP3, F2R, ARAP2, TRABD2A, PAX5, CLDND1, PACSIN1, TTYH3, CTSD, IER3, RRP12, CCL22, CSF2, TRIM25, MAF, RAB11FIP1, STARD8, ODC1, NCS1, PITRM1, S100A9, EHD1, IDS, CSRNP1, DENND5B, FBXO6, CSNK1D, PTPRE, SPI1, MPEG1, CD82, SLFN5, MXD4, STX11, EPB41L3, LFNG, FNIP2, LSP1, PLD1, UBE2L6, LTBP4, FBXO32, IRF8, SLAMF8, PTGER4, CTSB, PRKCH, CCR6, GNG4, UST, RAB30, STAT5A, IRF4, CD37, LMNA, AKNA, SIGLEC9, CXCL2, PDLIM1, MDK, KYNU, CHST12, TTC16, OAF, TNFSF8, TNFRSF13B, RAB20, EID3, CCL20, HAPSTR1, PLXNA1, GLUD1, MYO9B, MX1, INSIG1, GAL3ST4, TMPRSS6, CIITA, TRAT1, ATP2B4, ZC3H12D, BCL2L1, RAP1GAP2, NCF2, PRF1, TNFRSF18, CYB5D1, GNA12, EPS8L1, BRI3, CD40LG, BAIAP2, NOG, OSBPL7, CD55, PLEK, LAT, RCBTB2, SLC43A2, ABHD2, IL2RB, TLR4, SLC16A3, CMIP, CERS6, NR1D1, CD69, HSPA1B, IRAK3, RGS10, ZEB2, BANP, BIN1, CEBPB, ITGAE, ABCG1, CCL3, SQSTM1, IRAK2, APOBEC3G, P2RX5, APOL4, MEF2D, OAS2, IRF7, HMOX1, SLC7A11, LRP1, ADGRG1, RASGEF1B, MVB12B, IL1A, SACK1G, LAMP3, SLC25A37, LILRB4, PCSK6, CDCA7L, PCID2, GK, FURIN, PTP4A3, SLC2A1, HSPB1, NIBAN2, SBK1, IRF5, THBS1, TMEM140, STEAP4, QTMAN, EFHD2, SOWAHC, RIPOR1, NFATC2, FCRL3, NKG7, PPARG, IFI35, KLF6, NIPAL4, PRKCA, RASGEF1A, BHLHE40, RNF213, CFD, TSHZ2, RAB35, IL13, SLC37A1, GATA3, S1PR5, PPIF, IGLL5, GNPTAB, EPS15L1, ATP8B4, ZNF710, SNAI1, SERPINE2, EPSTI1, TPST2, ULK1, MAP2K3, RASA3, NR4A2, NDFIP1, PER1, WARS1, RFX2, CA6, PTPRS, PLAUR, JAK2, TRAM1, CD33, STAT1, RAB31, OSM, REL, TNFAIP3, PLEKHF1, VIM, CD83, CASP10, ARHGAP22, MAFA, HAVCR2, SPON2, ALAS1, HCAR3, IL21R, SLA, SCN1B, CKAP2L, NFATC1, LCP2, TOP1, DGKA, IL1B, DNAJA4, KRT80, KLC2, SIAH2, PARP12, CRIP1, MYOF, CX3CR1, RGS1, PLXND1, MXRA7, EXOC3, AQP3, TNFRSF13C, SH3BP5, TREM1, CORO7, OASL, PLAAT4, SERPINA1, DOCK9, AXIN2, BCL3, IL4I1, CDK17, CD4, SPIB, TBC1D8, UBASH3A, ITGB3, PAM, APOBEC3A, DIXDC1, CDK6, NFKBIZ, UCP2, TMEM204, GADD45B, GIMAP7, LRRC8B, CDH1, TP53I11, CAPN15, ZNF331, CTPS1, FBLN7, HERPUD2, ST3GAL4, MT1X, PLCXD1, RASSF4, ASMTL, TGFB1, CTLA4, TYMP, NEK6, ITGAX, GNG7, MAFB, IL6R, MAFF, NEU4, MAEA, MGAT5, RRAD, DDIT4, IL1R1, SERPINB9, IRF1, ADRB2, CYRIA, FOS, FPR1, CXCR6, SNED1, MMP19, FES, POLD2, TNFRSF4, PFKP, MTFP1, STK24, POU2AF1, PARP15, PLXNB2, ADAM19, COL7A1, IGF2R, TNK2, ARC, RGS16, TIAM2, ELL2, PILRA, TNFSF9, PTAFR, TCF4, UXS1, TNFAIP2, APLP2, STAB1, CYB561A3, TBX21, PXDC1, PLIN2, MCOLN2, XAF1, WEE1, DDX60, CYTIP, RIN3, SEZ6, INPP5A, NRIP3, NCOR2, PTP4A2, CTSC, OGT, IFI6, LEF1, CTSH, PLEC, PRKD2, MAP3K2, FHIT, CDC42EP2, HK2, ITPRIPL2, C11orf91, ABTB3, PLEKHG1, SIRAL2, IL12RB2, DAPK1, IFNG, IFI44, CEBPA, HES1, RHOH, SIK1, ECE1, PDGFB, RNF19B, IFNAR2, APC2, BACH2, ZNF554, CD3D, AGPAT2, IL1RN, LYN, ARHGEF10L, DUSP8, CCL2, NCOA3, SETBP1, CD5, MATK, AGPAT4, HIC1, ETF1, CACNA2D2, CLEC5A, KCNK5, TMEM63A, LEPROTL1, TRIB3, HCK, CTSZ, CD93, GDI2, ZNF276, GNLY, TNS3, CCRL2, TCF7, MT2A, TPPP, SERPINB2, HELZ2, TNFRSF9, TRAF4, POU2F2, ANKRD33B, PRNP, OXNAD1, AHNAK, JAZF1, JUN, DDX60L, ABTB2, CCSER2, INAFM2, NAPRT, HOXB9, MTHFD2, LRRC32, IRS2, CISH, CRISPLD2, AQP9, TNFRSF1A, TNFRSF1B, ZFHX3, RUNX3, DHRS9, PASK, HOMER3, FRAT2, SEMA4B, SLC15A4, SLC7A6, ANPEP, ADORA2B, PBX4, HLX, ARHGAP24, CXCL16, NIPA1, NR4A1, NFKBID, FOSL1, B3GNT7, ARRDC2, ABTB1, ID3, CLEC17A, PTGER2, FAM20C, HPCAL1, HLA-DRA, LIMK1, FCRL4, GPSM1, CLEC7A, SYNGR2, OLR1, ST3GAL6, EDAR, HMGCS1, ZDHHC7, GIMAP4, KIFC3, SLC7A5, CLIC3, PLCG1, IARS1, CXCR3, SIRPG, CERK, ABHD17A, ABCA1, TMEM273, DNAH17, GNG2, DRAM1, CD79B, DHX58, PDE4D, ZFP36, NUMB, PGAM1, NRP2, LDHB, MFSD2A, CD300E, MGAT4A, PDGFA, ZNF165, ACTN4

Column: mmc6.xlsx-FigR_Stim-Unnamed_1
Genes (606): NPAS3, HOXB4, AHRR, RXRA, FOXH1, ZNF354C, PAX5, RARA, HBP1, DLX4, RFX1, TP63, HINFP, PURA, RXRB, HSF1, TBPL2, GMEB2, BCL11A, CEBPZ, FOS, ZNF32, FOXD2, KLF9, NR1D1, NR6A1, SMAD1, FOXJ2, ATF3, PAX1, TBX21, JUNB, ZNF232, ID2, SIX1, MEIS1, ZFHX2, E2F8, RUNX3, HOXB2, BPTF, MAFF, NFIX, PPARD, VDR, NEUROD1, BHLHE22, RAX2, MAFB, E2F4, JDP2, E2F1, SOX15, GFI1B, HEY2, POU5F1, ZBTB42, HOXB9, TBX19, E2F3, ATF7, TERF2, KLF16, RXRG, ZNF333, ID1, ZFX, HOXB7, OLIG1, POU2F3, GATA2, MIXL1, ESR2, NFAT5, ZNF350, TBXT, MEF2A, HOXB3, ISL2, ARID3B, LCOR, POU2F1, LHX4, SHOX2, MXI1, MAFA, LHX3, KLF1, LHX6, IRF3, ATF2, HOXC5, MAZ, POU3F2, HIVEP2, HMX1, ZNF410, ZBTB1, NFATC2, NFYC, IKZF1, PBX3, MAX, GABPA, GATA3, POU2F2, REST, NR1H2, TCF7L2, HLF, FOXJ3, ETV4, HDX, IRF5, SOX8, GATA5, KLF13, RORC, ZBTB33, SMAD3, FOXD4, TAL1, ZBTB49, CEBPB, PITX1, ZSCAN10, NFE2L3, ARID5B, RUNX2, STAT5A, TEF, PLAGL1, ERG, SNAI3, TFEC, FIGLA, SP4, HOXC8, HOMEZ, MAFG, AR, ZNF219, PPARA, THAP12, ZNF148, CLOCK, CREM, HOXA11, MSX1, HOXA5, AHR, POU3F3, ZNF75D, MZF1, TBX1, NFATC1, HOXB5, ZBTB7A, LMO2, FOSL1, NEUROG2, POU3F1, FOXO4, CDC5L, DMRT1, DRGX, MLX, NFIL3, NR1I2, DDIT3, ZNF683, PAX9, HES2, GLIS1, ZEB1, NFIB, RFX3, BCL6B, DMRTA2, LBX2, PATZ1, FOXA3, CUX1, LHX1, EN1, DMRT2, DLX2, SOX13, FOXD4L1, HHEX, RFX7, GLIS3, EP300, PRDM4, TWIST1, KLF3, NHLH1, EMX2, GATA4, PBX1, SCRT2, HOXA1, BATF3, E2F6, FOXP3, HES7, TCF7, NR1D2, INSM1, KLF4, HOXA3, KLF15, ESRRA, ZKSCAN3, PBX2, ELF1, NPAS1, TOPORS, MLXIP, NFIC, HLX, ZNF202, HES1, KLF2, CRX, TP73, OVOL1, TFCP2L1, STAT5B, DMBX1, MYB, FOXP4, HIC1, ARNT, NPAS4, NAIF1, FOXA2, IRF6, CBFB, SPI1, DPRX, ZNF713, JUN, ELF2, MYCN, NR1H3, SOX7, HOXA7, OLIG2, MSC, ZBTB6, ZFHX3, LIN54, FOXM1, CREB3, TGIF1, MNX1, SMAD4, STAT2, FOXK2, MYPOP, STAT1, PKNOX2, HIVEP1, FOXK1, BBX, TLX2, HEY1, HOXB6, PAX8, SOX11, TFCP2, HIC2, FOXP1, CEBPD, ETS1, NR4A3, NFKB1, HNF4G, TCF3, SPDEF, IRF7, IRF9, ZNF76, AIRE, FOXN2, THRA, SOX5, NFIA, MEIS2, FOXN3, CREB5, ZBTB7C, SMAD9, ZNF784, GLI1, SP2, DNMT1, ZFY, VTN, ATF5, IRF4, TFAP2B, ENO1, EGR3, ZSCAN4, MEF2C, DUXA, FOXP2, NFATC3, RUNX1, TCF12, KLF5, ATOH7, JUND, PKNOX1, SIX5, POU5F1B, IRF8, MEOX1, POU6F1, NR2F6, ZBTB47, NR3C2, TFAP4, BMAL1, ATF6B, TET1, USF1, PHOX2A, REL, SP1, ZBTB4, MAFK, ASCL2, MESP2, ETV3, MGA, ETV7, IRF1, SOX12, TCF15, HNF1B, CREB3L1, KLF8, XBP1, ZNF274, ELF4, BACH1, CEBPE, MECP2, ZNF35, THRB, ZNF652, BATF, RORB, ATF6, NFKB2, E2F7, EOMES, FOXF1, OTP, ETV2, HIF1A, ZNF281, TFDP2, TFAP2D, ZBED1, ZNF691, NR1H4, PROX1, NR4A1, KDM2B, VENTX, THAP1, PAX2, FOXE1, FOXA1, MITF, ZIC3, MAF, CEBPA, BMAL2, EN2, BHLHE41, HMGA1, NRF1, ARID2, SMAD2, YBX1, EHF, NR4A2, EGR4, PITX3, LYL1, NRL, FOSB, IRF2, GRHL1, PRDM16, KLF6, CTCF, SNAI1, KLF11, TFAP2A, RBPJ, MNT, ATF4, TEAD1, TFEB, HMG20B, GATA1, MTF1, TFAP2E, ZNF589, E2F5, ATOH8, SP6, ZNF524, TAL2, SOX18, NEUROD2, BARX1, NR2F2, TCF4, NFYB, ELF3, NFE2L1, SIM1, PAX6, GATA6, RFX2, ZNF384, DBP, MYC, RELA, MBD2, TEAD4, TCFL5, NR2C1, NR3C1, HOXC6, GFI1, RREB1, HOXD8, ZNF282, SIX4, SIX3, GLIS2, ZKSCAN4, GLI3, SOX6, SMARCC1, ETV1, HESX1, ZNF740, CUX2, ELK3, RARG, SMAD5, ZKSCAN1, WT1, HSF4, MLXIPL, CENPB, LHX2, ETS2, CEBPG, PPARG, ESRRG, ZBTB7B, SPIB, EPAS1, HMGA2, IRX3, LHX8, SP3, SOX4, ZNF263, HEYL, STAT4, NR5A2, FOXE3, ELK4, STAT3, ERF, EBF1, HOXA4, MYF6, HMBOX1, NFE2L2, HES5, FOXC1, FOXL2, ARNT2, BCL6, PBX4, BRCA1, PRDM1, FUBP1, TFDP1, NR2E3, BCL11B, CREB1, CREB3L4, BACH2, HSF2, CREB3L2, KLF10, FOXJ1, MEIS3, ARID3A, ISL1, USF2, EGR1, DLX6, RORA, CXXC1, E2F2, EGR2, IRX5, RHOXF1, ESR1, RARB, GMEB1, ZSCAN16, HLTF, RFX6, ZNF75A, KLF14, LEF1, UBP1, NFYA, RFX5, ZBTB3, TCF7L1, DLX3, RELB, PRRX2, ZHX1, FOXI1, SRF, SIM2, MEF2D, ONECUT2, HNF1A, FOSL2, TFAP2C, E4F1, CIC, KLF7, ATF1, ZNF143, YY2, TBX5, RFX8, FOXO6, CTCFL, TBX15, IKZF4, EVX1, TFE3, ETV6, POU4F1, TP53, TGIF2, HIVEP3, TLX1, ZIC5, IRX2, NFATC4, BHLHE40, TBP, FLI1, FOXO3, STAT6, PGR, YY1, KLF12, ARID5A, GSC, MYBL2, SREBF2, PAX7, GCM1, FOXD3, SMARCC2, ID3, OSR2, FOXD1, PHOX2B, NHLH2, ETV5, PLAG1, MESP1, HES4, MYBL1, SREBF1, ELK1, NPAS2, NR2C2, FOXO1, SOX2, SCRT1, TEAD3, NFE2

Column: mmc4.xlsx-B-Differential_testing_of_DORC_accessibility_scores_across_single_cells_for_annotated_B_cells_per_treatment_condition_with_respect_to_matched_control_DMSO_condition; mmc4.xlsx-CD4-Differential_testing_of_DORC_accessibility_scores_across_single_cells_for_annotated_CD4_T_cells_per_treatment_condition_with_respect_to_matched_control_DMSO_condition; mmc4.xlsx-CD8-Differential_testing_of_DORC_accessibility_scores_across_single_cells_for_annotated_CD8_T_cells_per_treatment_condition_with_respect_to_matched_control_DMSO_condition; mmc4.xlsx-Mono-Differential_testing_of_DORC_accessibility_scores_across_single_cells_for_annotated_Monocyte_cells_per_treatment_condition_with_respect_to_matched_control_DMSO_condition; mmc4.xlsx-NK-Differential_testing_of_DORC_accessibility_scores_across_single_cells_for_annotated_NK_cells_per_treatment_condition_with_respect_to_matched_control_DMSO_condition; and 5 more
Caption: DORCs identified a number of essential regulators of immunological response (Figures 3G and S4F; **Data S2**)  Data S2. Differential DORC accessibility per treatment condition per cell type, related to Figure 3
Genes (1072): CD22, CLEC10A, HK2, TLE1, TNFSF14, FAM117B, PFKFB3, NFAT5, CHST12, HSH2D, CD55, MAL, KDM6B, PDLIM7, IL6, DUSP4, CD300A, MTFP1, XCL2, SPRY1, FCRL4, ADGRG1, CDK17, ADRB1, CD33, DMXL2, ZHX2, COBLL1, PKIA, RGS10, PRNP, PARP15, PTGER4, P2RY6, MYO1E, PDLIM1, HVCN1, RASSF4, CD93, PLCL1, CD109, BHLHE41, LILRB4, FTH1, UBE2E2, TET3, NEK6, CD69, RASSF2, CORO7, CD8A, CCRL2, MYC, ANXA1, TMBIM6, KLHL21, MAP2K3, CSF2, FAM117A, GNA12, CCL22, RALGDS, GRINA, KLC2, LIMD1, APC2, RNF157, OSBPL10, TAGAP, BCL2A1, SLX9, TBX21, ACTN1, PPIF, NUAK2, DPP4, B3GNT7, EDEM1, NOS3, RAMP1, MT2A, MXRA7, TTYH3, KCNK5, GPR137B, SPAG9, LDHAL6B, SIAH2, YY1, PRKCD, NDFIP1, PLCG2, SH2D2A, CYB561A3, CDK14, AP1S3, FPR1, C11orf91, GIMAP6, BLNK, IL1A, PDE9A, MAF, RAP1GAP2, HSP90AB1, PIM3, EIF2AK3, OAS2, DUSP8, CEBPA, SOCS1, TNFRSF18, TNS3, CDK6, EFHD2, PILRA, SEMA7A, PLAUR, UST, PRKCA, YPEL2, LAIR2, LRRC8C, CD14, CCL2, GBP5, SEMA4B, ZC3H12C, OGDH, TGFB1, C1orf21, PDE4D, CLEC7A, RGCC, OAS3, ADRB2, GATA3, RSAD2, RHOH, NCK2, CTSH, RASGEF1A, CACNA2D2, MACROH2A1, OSBPL7, COL7A1, NOG, CD300LB, OAF, TNFAIP2, TCF4, MS4A7, ACTN4, SOWAHC, TAGLN2, SLC7A11, KLF6, PARP14, TGFBI, PLIN2, NPC1, SLAMF1, IL6R, CCR1, NFKB1, MAFA, MAFB, ZFPM1, FHIT, ID3, SLC6A6, CLMB, KMO, MCL1, RIPOR1, THAP4, ATP8B4, LSP1, EXOC3, FURIN, MYO1F, FOS, SLC43A2, IRAK3, ATP1B3, CCR6, MAFF, TARP, TP53I11, HERPUD1, ITGA6, NUB1, IRAK2, INAFM2, ENO1, PAQR8, BHLHE40, BCL11A, HNRNPLL, SLC43A3, YPEL1, ZEB2, PRMT2IP, PTPRS, CORO1C, CISH, D2HGDH, TBC1D2B, OLIG1, ABTB2, CXCR6, HES1, TNFAIP6, CDKN1A, BCL7A, OSGIN1, SMAD7, MTSS1, SRC, PLEKHO2, CST3, ZBTB16, APOL4, TRABD2A, AKNA, GK, ASB1, DIXDC1, MFSD2A, ABTB1, PER1, MAP3K2, NAP1L4, FOSL1, CAMKK2, EZR, ATG9B, PLEK, CSTB, PLXNB2, ULK1, GPSM1, OLR1, RORA, ABHD2, VEGFA, IFI35, IL1B, AMPD3, TRIM25, C9orf50, SLC11A1, INPP5A, DOCK9, JAK2, SKIL, RCBTB2, CD86, NOLC1, PGD, TMEM204, IL12RB2, NHERF1, ST3GAL4, MARCO, MCTP2, MX1, ZFYVE28, NMUR1, HMGA1, SETBP1, STK24, GDI2, DUSP5, TMCC3, PFDN2, CD80, GAL3ST4, RNF19A, BBC3, ABCC3, RASA3, CYTIP, RABAC1, ZC3H12D, SYNGR2, ZFHX3, PRDX1, SWAP70, TPST2, SH3BP2, RUNX3, SIRAL2, TMPRSS6, VOPP1, RRAD, NLRP12, NCOA3, EGR1, BTLA, HOMER3, SH3BP5, HERPUD2, BCL3, IL10RA, FYN, KLF4, ZNF554, PID1, YPEL5, IL2RB, PLXNA1, GNG4, C12orf75, APLP2, SLC25A13, IER3, LRIG1, NLRC3, PHLDA1, SQSTM1, ABTB3, CERS6, CLDND1, MT1X, FAM20C, NCOR2, BASP1, MGLL, HERC6, SLC2A1, QTMAN, CD274, TMEM120A, CEMIP2, HCK, MAEA, PLAAT4, MYADM, THEMIS2, XRCC3, TLR2, LAP3, ZNF276, PRF1, CCR4, ST3GAL6, DOT1L, VASH1, CD247, CMPK2, F2R, ARHGAP26, SNN, OCSTAMP, MEF2D, NINJ1, MATK, PIK3IP1, IGLL5, ANKRD33B, ITPRIP, CDC42EP4, IFNAR2, ITPRIPL2, RIN2, GAS7, APOBEC3G, MGAT5, NLRP3, STAT1, FBXO32, DCSTAMP, PLEC, DTX1, JAZF1, CRB2, BRD1, TRAF4, SEZ6, TIGIT, IDS, HIPK1, SACK1G, SLCO4A1, TRAM1, FASLG, TNFRSF13B, NIBAN1, CYB5D1, APOL3, ZNF331, SNAI1, ZNF697, PPP1R16B, NAMPT, INHBA, LEPROTL1, CD4, GADD45A, LTBP4, ADAM19, TBC1D8, JAKMIP1, PPARG, EPSTI1, ARC, CTLA4, LYN, PARP12, HSPH1, CD300E, RALB, LRRK1, SIRPA, LEFTY1, SIK1, PRKCE, TNIP1, ISG20, RNF144B, PLEKHF1, ZBTB10, CRISPLD2, FCN1, PDIA6, ZNF165, NOD2, ITGB3, KLRC3, CYRIA, HPCAL1, GATAD2A, RXRA, MRTFA, CCL3, MX2, TNFAIP3, AGPAT2, HSPB1, HOXB9, PTPRE, RRP12, DHRS9, PDCD1, GRAMD1A, SLC37A2, TNFRSF4, ZNF804A, EIF2AK2, CSF2RB, TTC39C, PTAFR, SLC37A1, CXCL16, IL2RA, CCR7, TNFSF9, TIAM2, LPCAT1, NSG1, SERPINA1, SYNJ2, SEMA6B, HLA-DRA, STAB1, DNAJA1, ENG, SYK, CD82, ADORA2B, FCRL3, CSNK1G2, TXN, LAT2, CTSC, DNAJA4, KLRD1, ARAP1, TPPP, THBS1, STX11, PPP1R15A, PIK3R5, LYZ, RASGEF1B, CD83, CD300C, GIMAP7, SLC25A37, NIPA1, CD37, IL27RA, ADAP2, CCL4, SIGLEC9, STARD8, GALM, VIM, NFKBIZ, RFX2, S100A9, PSAP, SORL1, MREG, TNFRSF1A, PTGER2, DUSP2, CPNE5, TNS1, EREG, FGR, POU2F2, HAPLN3, TGFBR3, IRF4, SERPINB9, RELT, STAT4, ST14, APOBEC3A, CHST15, GZMB, RAB30, CXCL11, CX3CR1, CPD, ZBP1, TSHZ2, BRSK1, TC2N, IL13, IRS2, CDC42EP3, CTPS1, DNAJB1, NDRG1, GIPR, SGPP2, PLEKHA2, SLC31A2, CD8B, TMEM123, FOSL2, GPER1, AKT1, PAX5, RAB31, TGM2, ZFAND2A, PLCG1, PPM1F, RHOB, MCOLN2, HERC5, CYP1B1, CYTH1, TRIM22, USP2, DAPK1, RIPOR2, TMEM63A, NRP2, FGFBP2, CXCL8, CYP27A1, PSTPIP1, LRRC8B, IFIT1, ARHGAP22, IL6ST, CSRNP1, WDFY4, HPSE, FRAT2, ARHGAP24, GASK1B, ARID5A, LMNA, FOSB, NOSIP, XAF1, MAD1L1, IER5, RAB20, PITPNM2, AFAP1L2, IL1RN, SLC7A7, AMN1, IL7R, RBM38, PCID2, TVP23A, TYMP, LDLRAP1, BCAT1, SLC2A3, OXNAD1, WEE1, MGAT4A, CTSL, TREM1, DENND5B, PXDC1, PTGS2, SERPINE1, CD244, SERINC5, HAVCR2, PRKCH, SFXN1, DENND3, CXCR3, GBP1, PLSCR1, ZNF365, SPOCK2, PLK3, KIAA1671, ICAM1, TNK2, GZMK, FOXN3, TMEM140, CHSY1, GNLY, PLEKHG3, PHLDB2, ZC3HAV1, CRTAM, TCIRG1, RGS1, AHRR, FNIP2, APBA2, PMEPA1, CEBPB, EID3, CD28, LPAR3, IRF5, FCAR, OSM, SLC7A1, SLAMF7, PGAM1, EPB41L3, ADAP1, RETN, GEM, BAG3, CDCP1, ICOS, STAT5A, NEDD9, ARHGEF10L, SBK1, OSBPL3, P2RX5, LMTK1, GNG7, CDH1, PACSIN1, MTHFD2, ARAP2, GTF2IRD1, ELL, ELL2, GIMAP1, STEAP4, ZFP36, TNFSF8, BMF, PTP4A2, GFOD1, SUSD3, NBEAL2, STING1, PXN, RORC, FLT1, C10orf71, ASMTL, PASK, CSF2RA, FBLN7, MTARC2, SKI, P2RX4, HPCAL4, LITAF, BRI3, MPO, REL, PLD1, AHNAK, FUCA1, TNFSF10, DHX58, CXCL3, NCF2, TRAF1, IFFO2, BATF, ABLIM1, FES, TOP1, RAB35, NT5E, AGK, IL4I1, CYTH4, DDIT4, TRAT1, SLC16A3, PCSK6, OAS1, SH3TC1, NR4A3, MAP7D1, SMCO4, KLF13, WARS1, CMIP, NCS1, ZAP70, PTP4A3, EGR3, LIMK1, MAPK7, METRNL, TNFRSF13C, UBASH3A, IQSEC1, AXIN2, PLCXD1, HMOX1, MYO9B, SNX8, IL3RA, PIK3AP1, CLEC16A, LDHB, IGF2R, CD44, ABHD17A, PITRM1, MYOF, EGR2, PDGFB, HK3, RGS16, ACP5, LRRC32, FCER2, NFATC2, FCGR2A, CSNK1D, GLS, GLUD1, ITGAX, PLA2G7, DDX21, DNASE1L3, RARG, UBE2L6, PFKP, DHDH, SP110, CRIP2, RIN3, IRF8, LILRB2, G0S2, NIBAN2, DHRS3, TBC1D9, CSGALNACT2, GGA2, OASL, DDX60L, KBTBD8, PML, F5, CCSER2, CTSD, KLF3, MKLN1, ADCY7, NR1D1, SOCS3, RAB11FIP1, SAMD3, ZNF710, RAC1, TTC16, OGT, KYNU, MMP19, CSF1, ZNF683, INSIG1, C5AR1, ABCA1, TTC38, TRIB1, LFNG, EPS8L1, IFNG, SULF2, CBFA2T3, EHD1, MGAT3, ETF1, DDX60, HSP90AA1, SASH3, SOD2, GPR68, PAM, HELZ2, PLAGL2, ETS2, TM4SF19, LY9, FCRL1, SLFN5, CTSZ, CHRAC1, MDK, KIF3B, IL1R1, CXCR5, IDO1, MACC1, PLXND1, CST7, AGO2, EPS15L1, OSBPL5, HSPA1B, ECE1, LY6E, BCL11B, ADA, CD79B, CFD, SAMSN1, RHBDF2, SNED1, COXFA4L3, RIGI, YWHAQ, TCL1A, CLIC3, DRAM1, SLAMF8, MAN1C1, JUN, EEPD1, SMAD3, OTUD1, UPP1, SLC7A6, RRAS2, TMEM273, BANP, HMGCS1, GADD45B, PLEKHG1, EOMES, BAIAP2, CD96, CCL5, NR4A1, MTHFD1L, SNX9, SATB1, CLEC5A, RNF19B, BCL2L1, PDGFA, TRIB3, CLEC17A, TLR4, SLC15A4, FAM222A, RARA, KLF7, POU2AF1, INPP5F, DNAH17, NEU4, PBX4, LCN10, FPR3, KCNN4, WDR18, SLC8B1, TAF4B, ALOX5, LRP8, ADGRE5, PDE4A, NFKB2, N4BP1, IRF1, CLCN7, SLC35E1, RNASE1, CCL20, RNF213, CDC42EP2, SESN2, NIPAL4, IL21R, GSDME, CMKLR1, ALAS1, NAPRT, SLC2A5, CD3D, MALT1, CNR1, GPR183, DUSP1, SPIB, SLA2, RMI2, HIC1, ASPH, CASP10, ARRDC2, BACH2, LEF1, USP12, TNNT3, ICOSLG, EBF1, LRRC25, TIFAB, NUMB, SLC25A19, SAMD9L, ACSL1, MPEG1, ZBED2, FBXO6, TNFRSF25, VAV2, HLA-DQA1, CCL8, GNAZ, MET, BIN1, SIRPG, POLD2, DUSP10, WNT16, LCP2, ODC1, GPR55, HAPSTR1, TNFRSF9, AQP3, TNFRSF1B, TENT5C, BTG2, CD40, SLC1A5, ITGAE, SPI1, HCAR3, AQP9, ATP2A3, GRAMD4, PRKD2, PTPRJ, SERPINB2, CTSB, CSF1R, SCN1B, FAM53B, IRF7, AFAP1, UPB1, RCAN3, NR4A2, NRIP3, IL4R, LAMP3, KCNMB1, KIFC3, IFI44, NOTCH1, EDAR, TCF7, CCND1, CD5, GNPTAB, SERPINE2, MVB12B, TAGLN3, VPS37B, HLX, HMOX2, MXD4, ISG15, ARID3A, SLC7A5, CXCL2, SLC22A1, RAB8B, ATP2B4, THEMIS, GIMAP4, GABARAPL1, LYPD3, CIITA, P4HB, AGPAT4, NKG7, VCAN, NFKBID, LRP1, ORAI2, HRK, ZDHHC7, RNF145, GNG2, SBNO2, BLK, UCP2, IFIT3, TIMP2, IFI16, NFKBIA, S1PR5, ACVRL1, CD58, ABCG1, ZNF516, UXS1, CAPN15, CAMK4, SPON2, SLA, NFATC1, MS4A1, NELL2, ANPEP, KRT80, LIMK2, CKAP2L, AZIN2, SLC8A1, IFI6, FAM107B, CRIP1, B3GNT5, IFI30, DGKA, GSE1, CD40LG, LAT, IARS1, CERK, JUND, CA6, LRRN3, CDCA7L
